Source: Rummagene, which extracts columns of genes from supplementary tables. Genes are given as human symbols even where the study used another organism, and not in the table's order.

Genes (6): BDNF CNTF GDNF IGF1 LIF NGF
Column: fimmu-11-573256.nxml--Mediator
Caption: and tissue-protective mediators that act on numerous cells to control their inflammatory state ( **Table 1**)  Tissue-protective mediators secreted by astrocytesBDNFNGFGDNFCNTFMANF/CDNFPDGF family membersFGF family membersHB-EGFIGFTGF-βLIF

Paper: PMC7561408
